Source: Rummagene, which extracts columns of genes from supplementary tables. Genes are given as human symbols even where the study used another organism, and not in the table's order.

Genes (75): AGRP, ANG, AXL, CCL1, CCL11, CCL13, CCL2, CCL21, CCL3, CCL4, CCL5, CCL7, CCL8, CD14, CD40, CD40LG, CSF1, CSF3, CTSS, CXCL1, CXCL10, CXCL12, CXCL16, CXCL5, CXCL6, CXCL8, CXCL9, DKK1, EGFR, ENG, FAS, FGF7, FLT1, FST, GDF15, HGF, ICAM1, IGFBP3, IGFBP4, IGFBP6, IL13, IL17A, IL17B, IL1A, IL1B, IL23A, IL2RA, IL2RB, IL33R, IL6, IL6ST, LIF, MIF, NRCAM, PGF, PI3, PLAUR, PLG, SERPINE1, SHH, SIGLEC5, SPP1, TGFB1, TIMP1, TIMP2, TNF, TNFRSF10D, TNFRSF11B, TNFRSF1A, TNFRSF1B, TNFRSF21, TREM1, TYRO3, VEGFA, VEGFC
Column: ijms-21-01582.nxml--FACTOR
Caption: OA-simulating conditions. Seventy-five molecules were scored in all samples at 48 h of induction (**Table 1**)  pg per 106 adipose-derived MSCs (ASCs) in 48 hFSTTIMP2IGFBP4SERPINE1IGFBP6IL6STCTSSIL6TIMP1ICAM1CXCL10IL2RBTNFRSF1ACCL2PLGCXCL5DKK1PI3CCL5FLT1IGFBP3ANGSHHGDF15CXCL9CSF1CXCL1IL1RL1TNFRSF11BCXCL8TNFRSF1BVEGFAPLAURCSF3CCL8CCL4CD40CD14EGFRAXLTREM1TYRO3HGFLIFCXCL16CXCL6NRCAMCCL21TGFB1SPP1TNFRSF10DFASFGF7SIGLEC5IL23AIL17BMIFCCL1CD40LGCCL13VEGFCCCL11IL1BTNFENGTNFRSF21CCL7CCL3IL2RAAGRPIL1ACXCL12IL17APGFIL13

Paper: PMC7084308
